Gene lists read by software from the paper's tables and supplementary files (Rummagene). Names were converted to human gene symbols, whatever the organism studied; row order is not kept.

Genes (6): FLT1 GAPDH KDR MMP2 MMP9 TEK
Column: srep11149-s1.doc-1-Unnamed_0
Caption: Supplementary Information

Paper: PMC4459151
